Paper: PMC9243458
Gene lists read by software from the paper's tables and supplementary files (Rummagene). Names were converted to human gene symbols, whatever the organism studied; row order is not kept.

Column: fcvm-09-855181.nxml--Unnamed_1
Caption: method with normalization to GAPDH as an internal control. The primer sequences are provided **Table 2**  Primer sequences for RT-qPCR analysisEZH2GAPDHIL1AIL1BIL6IL8SUZ12TNFVDR
Genes (9): TNF, CXCL8, GAPDH, EZH2, IL1B, IL1A, IL6, VDR, SUZ12
